Paper: PMC13737950
Source: Rummagene, which extracts columns of genes from supplementary tables. Genes are given as human symbols even where the study used another organism, and not in the table's order.

Column: 40249_2026_1521_MOESM4_ESM.xlsx-Source_characteristics-Source_ID_in_the_first_version
Genes (7): FAU RPS15 RPS16 RPS20 RPS21 RPS28 RPS29
